Gene lists read by software from the paper's tables and supplementary files (Rummagene). Names were converted to human gene symbols, whatever the organism studied; row order is not kept.

Genes (1072): A2ML1, AARS1, AARS2, ABCA4, ABCB7, ABCC9, ABCD3, ABHD12, ACAN, ACD, ACO2, ACTB, ACTG1, ACTG2, ACTN2, ADA, ADA2, ADAMTSL4, ADAR, ADCY5, ADCY6, ADNP, AFF4, AFG2A, AHDC1, AIFM1, AIP, AIPL1, AKR1C2, AKT1, AKT3, ALB, ALDH18A1, ALDH1A3, ALG11, ALG14, ALG2, ALOXE3, ALX4, AMBN, AMELX, AMPD1, AMPD2, ANG, ANKS6, ANLN, ANO10, ANTXR2, AP1S2, AP3B1, AP4B1, AP4E1, AP4M1, AP4S1, AP5Z1, APOB, APOL1, ARFGEF2, ARHGEF9, ARL6, ARL6IP1, ARMC5, ARNT2, ARX, ASNS, ASPH, ASXL1, ASXL3, ATL1, ATL3, ATOH7, ATP1A2, ATP1A3, ATP2B3, ATP5F1A, ATP6AP2, ATP6V0A2, ATP6V1B2, AUH, AUTS2, AVPR2, B2M, B3GAT3, B4GALNT1, B9D1, BAG3, BBS1, BBS2, BBS4, BCAP31, BCL10, BCOR, BCS1L, BEST1, BHLHA9, BICD2, BIRC3, BLK, BLM, BLNK, BMP1, BMP15, BMP2, BMP4, BMPER, BMPR1A, BMPR1B, BMS1, BPNT2, BRAT1, BRF1, BSCL2, BTK, C1QTNF5, C2CD3, C4B, CA2, CA5A, CACNA1B, CACNA1F, CAD, CALM1, CALM2, CALM3, CALR, CAPN3, CAPN5, CARD14, CASK, CASQ1, CASQ2, CASR, CAV1, CAV3, CBL, CC2D2A, CCDC8, CCDC88C, CCN6, CCND2, CCNO, CCR6, CD3D, CD3E, CD3G, CD4, CD79A, CD79B, CDAN1, CDCA7, CDH1, CDH3, CDHR1, CDK5, CDKL5, CDKN1B, CDKN2A, CDSN, CENPE, CENPF, CEP120, CEP19, CEP290, CEP57, CERS1, CERS3, CERT1, CFB, CHAMP1, CHCHD10, CHD7, CHKB, CHM, CHMP1A, CHMP2B, CHRDL1, CHRNA1, CHRNB1, CHRND, CHRNE, CHST14, CKAP2L, CLCF1, CLCN2, CLIC2, CLMP, CLN5, CLP1, CNGB1, CNGB3, CNNM2, CNTNAP1, CNTNAP2, COA8, COASY, COG4, COG6, COL12A1, COL27A1, COL2A1, COL4A6, COL6A1, COL6A2, COL6A3, COL9A1, COL9A3, COQ4, COQ8B, COX10, COX20, COX4I2, COX6A1, CPT1C, CRB2, CRIPT, CRIPTO, CRPPA, CRX, CRYBA2, CRYBB1, CRYBB2, CSF1R, CSNK1D, CSPP1, CST3, CTLA4, CTNNA3, CTNNB1, CTNS, CTPS1, CTSF, CWF19L1, CYP11A1, CYP17A1, CYP21A2, CYP4V2, DAG1, DARS2, DCAF17, DCAF8, DCC, DCDC2, DCHS1, DCPS, DCTN1, DDX3X, DEAF1, DES, DGAT1, DHTKD1, DIAPH1, DLC1, DLEC1, DLG3, DLL4, DLX5, DMXL2, DNA2, DNAJB2, DNAJC13, DNAJC3, DNAL4, DNASE1L3, DNM1, DNM2, DNMT3A, DOCK6, DOCK7, DOK7, DPM1, DPP6, DRAM2, DSE, DSG1, DSG4, DSP, DST, DSTYK, DTNBP1, DVL1, DYM, DYNC2H1, DYNC2I2, DYRK1B, EARS2, EBP, ECEL1, ECHS1, EDAR, EDN1, EDNRA, EEF1A2, EGFR, EHHADH, EIF2AK3, EIF4A3, ELOVL4, ELOVL5, ELP4, EMP2, ENPP1, ENTPD1, EP300, EPCAM, ERBB4, ERCC5, ERCC6L2, ERLIN2, ETV6, EVC, EVC2, EXOSC3, EXOSC8, F2, FA2H, FAH, FAM111B, FAM20A, FAN1, FANCL, FAR1, FAT4, FBLN5, FBN1, FBN2, FBXO31, FBXO38, FCGR3A, FERMT3, FEZF1, FGF17, FGF20, FGF23, FGF5, FGFR3, FGG, FH, FIG4, FKBP10, FKBP14, FLCN, FMN2, FOXF1, FOXG1, FOXN1, FOXP1, FOXP3, FRMD7, FSHB, FTH1, FTL, FUS, FXN, FZD4, GABRA1, GAD1, GATA1, GATA2, GATA4, GATA6, GATAD2B, GBA2, GCH1, GCNT2, GDAP1, GDF1, GDF5, GFI1B, GHR, GJA1, GJB1, GJB6, GJC2, GLE1, GLI2, GLI3, GMPPA, GMPPB, GNA11, GNAO1, GNAQ, GNPTAB, GNRH1, GNRHR, GNS, GORAB, GORASP1, GPD1, GPHN, GPR101, GPR161, GPT2, GREM1, GRHL2, GRHL3, GRHPR, GRIA3, GRID2, GRM6, GRXCR2, GSC, GUCA1A, GUCY1A1, GUCY2D, GYPC, GYS1, HARS1, HBD, HCN1, HDAC6, HDAC8, HELLS, HERC2, HES7, HFM1, HGSNAT, HIBCH, HMGB3, HNF1A, HNF4A, HNRNPA1, HNRNPA2B1, HNRNPK, HOXC13, HPCA, HPGD, HRAS, HSD3B7, IARS2, IBA57, IDUA, IFIH1, IFITM5, IFNGR1, IFNGR2, IFT122, IFT172, IFT27, IFT43, IFT54, IGF2, IGFALS, IGHMBP2, IGLL1, IGSF3, IKBKB, IL11RA, IL12RB1, IL17RC, IL17RD, IL1RN, IL21, IL2RA, IL7R, IMPG1, IMPG2, INF2, INS, INVS, ISCA2, ISG15, ITGA3, ITGA7, ITGA8, ITGB6, ITM2B, ITPR1, ITPR2, JAGN1, JAK3, JPH1, JUP, KANK1, KANK2, KARS1, KAT6A, KATNB1, KCNA2, KCNB1, KCND3, KCNH1, KCNJ11, KCNJ13, KCNJ2, KCNJ5, KCNJ6, KCNQ2, KCNT1, KCTD17, KDM6A, KIAA0586, KIF11, KIF14, KIF1A, KIF1C, KIF2A, KIF4A, KIF5A, KIF5C, KISS1, KISS1R, KIT, KITLG, KLF11, KLLN, KPTN, KRAS, KRT10, KRT14, KRT17, KRT5, KRT6A, KRT71, KRT74, KRT85, KYNU, LAMA1, LAMB1, LAMB3, LARP7, LARS1, LBR, LEP, LHB, LHCGR, LIFR, LIPE, LIPH, LMBR1, LMNA, LMNB2, LMOD3, LONP1, LORICRIN, LRAT, LRBA, LRP4, LRP5, LRPAP1, LRRC8A, LRRFIP2, LSS, LTBP3, LYRM4, LYRM7, LYST, LZTFL1, LZTR1, LZTS1, MAB21L2, MAF, MAGEL2, MALT1, MAP2K1, MAP2K2, MARS1, MARS2, MASP2, MATR3, MBD5, MBTPS2, MC4R, MCM8, MDM2, MECP2, MED17, MED25, MEIS2, MESP2, METTL23, MFAP5, MFRP, MFSD8, MGP, MICU1, MID2, MITF, MKS1, MLH1, MLH3, MLLT11, MMACHC, MMP14, MOCS1, MOCS2, MPDU1, MPDZ, MPLKIP, MSH2, MSH3, MSH6, MTFMT, MTO1, MUSK, MVK, MYH2, MYH3, MYH7, MYO6, MYO7A, MYPN, NAA10, NAGLU, NALCN, NBAS, NBN, NDE1, NDP, NDST1, NDUFB11, NECAP1, NECTIN1, NECTIN4, NEK1, NEK8, NEXMIF, NFKB1, NFKB2, NKX2-1, NKX2-5, NKX2-6, NKX3-2, NLRC4, NLRP1, NLRP12, NOBOX, NOTCH1, NOTCH2, NOTCH3, NPHP3, NPPA, NPR2, NR0B2, NR2F1, NR2F2, NR3C1, NR5A1, NRAS, NT5C2, NTHL1, NTNG1, NUP155, NUP214, OBSL1, OCA2, OCRL, ODAD3, OFD1, OGG1, OPA1, OPA3, OPN1LW, OPTN, OSBPL2, OSMR, P2RX1, P2RX2, P4HB, PACS1, PAM16, PAPSS2, PARN, PAX1, PAX2, PAX3, PAX6, PAX8, PCLO, PCNA, PCNT, PCYT1A, PDE3A, PDE4D, PDE6C, PDE6D, PDE6H, PDGFRB, PDX1, PEPD, PER2, PET100, PEX1, PEX10, PEX2, PEX6, PGAP3, PGM1, PGM3, PHGDH, PIEZO2, PIGA, PIGN, PIGO, PIK3CA, PIK3CD, PIK3R1, PITPNM3, PKP1, PLA2G4A, PLCB1, PLCG2, PLK4, PLP1, PMS1, PMS2, PMVK, PNKP, PNPLA1, PNPLA6, PNPLA8, PNPT1, POC1B, POFUT1, POGZ, POLD1, POLR1A, POLR1C, POLR1D, POLR3A, POLR3B, POMC, POMGNT1, POMT2, PORCN, POT1, PPARG, PPP2R1A, PPP2R5D, PRDM16, PRF1, PRKACA, PRKACG, PRKAG2, PRKCD, PRKDC, PRLR, PRNP, PROK2, PRPF4, PRPF6, PRPF8, PRPH2, PRPS1, PSAT1, PTCH1, PTCH2, PTDSS1, PTEN, PTF1A, PTPN11, PTPN22, PTPRC, PTPRF, PTRH2, PTS, PUF60, PURA, PXDN, PYCR1, PYCR2, QARS1, QDPR, RAB18, RAB28, RAB39B, RAB3GAP2, RAD51, RAF1, RAPSN, RARB, RARS1, RASA2, RASGRP2, RB1, RBBP8, RBM10, RBMX, RBP3, RBP4, RDH11, REEP2, RET, RFT1, RFX6, RHCE, RIGI, RIMS1, RIN2, RIPPLY2, RMND1, RNASEH1, RNASEH2B, RNF113A, RNF125, RNF139, RNF168, RNF170, RNF6, ROM1, RPGRIP1, RPIA, RPL15, RPL21, RPS20, RPS26, RPS28, RPS29, RPS6KA3, RPSA, RS1, RSPH3, RTEL1, RXYLT1, RYR1, SALL2, SAMD9, SASS6, SATB2, SBDS, SBF1, SCARF2, SCN11A, SCN1A, SCN1B, SCN2A, SCN2B, SCN4A, SCN4B, SCN9A, SCO1, SCP2, SDCCAG8, SDHA, SDHB, SDHC, SDHD, SEC24D, SEMA3C, SEMA3D, SEMA3E, SERAC1, SETBP1, SETD5, SFXN4, SGCB, SGCD, SGCG, SGO1, SH2B3, SH3BP2, SH3PXD2B, SIGMAR1, SIK1, SIM1, SIX6, SLC12A6, SLC13A5, SLC16A1, SLC17A9, SLC19A3, SLC22A5, SLC24A1, SLC24A4, SLC24A5, SLC25A12, SLC25A20, SLC25A22, SLC25A46, SLC26A2, SLC33A1, SLC35A2, SLC35A3, SLC38A8, SLC45A2, SLC49A4, SLC4A11, SLC52A1, SLC5A7, SLC6A1, SLC6A17, SLC6A19, SLC6A3, SLC6A5, SLC7A14, SLC9A1, SLC9A6, SMARCA2, SMARCAL1, SMARCB1, SMARCE1, SMC1A, SMOC1, SNAP25, SNAP29, SNCA, SNRPB, SNRPE, SNTA1, SNX10, SNX14, SOD1, SOS2, SOX11, SOX18, SOX9, SPARC, SPART, SPECC1L, SPEG, SPG11, SPG21, SPINT2, SPRTN, SPTAN1, SPTB, SQSTM1, SRP72, SSR4, ST14, ST3GAL3, STAG3, STAT1, STAT3, STIM1, STING1, STK11, STT3B, STUB1, STX1B, STXBP1, SUFU, SYNE1, SYNE4, SYT2, SZT2, TACO1, TACSTD2, TAF2, TAF4B, TAFAZZIN, TAL1, TAL2, TALDO1, TARDBP, TARS2, TBC1D20, TBC1D24, TBK1, TBX1, TBX18, TBX6, TCAP, TCF3, TCF4, TCIRG1, TCOF1, TCTN2, TECPR2, TERT, TEX11, TFAP2B, TFG, TGDS, TGFB3, TGFBI, TGFBR2, TGM6, THOC2, TIMM8A, TINF2, TJP2, TMC1, TMCO1, TMEM126A, TMEM237, TMEM240, TMEM70, TMEM98, TNFRSF11A, TNFRSF1A, TNFRSF4, TNFSF11, TNNI3, TNPO3, TNXB, TP63, TPI1, TPP1, TRAF3IP2, TRDN, TREX1, TRMT10A, TRMT5, TRNT1, TRPC3, TSC1, TSEN2, TSHR, TSHZ1, TSPAN12, TSR2, TTC19, TTC7A, TTC8, TTLL5, TTR, TUB, TUBA4A, TUBB, TUBB2A, TUBB3, TUBB4A, TUBG1, TUBGCP4, TUBGCP6, TULP1, TWIST2, TXNL4A, TYR, TYRP1, UBA1, UBE2T, UBE3B, UBIAD1, UBQLN2, UCHL1, UFSP2, UNC119, UNC45B, UQCRQ, USP9X, VAMP1, VAMP7, VANGL2, VAPB, VARS2, VCP, VEGFC, VHL, VLDLR, VMA21, VPS13B, VPS37A, VPS53, VSX1, WASHC5, WDPCP, WDR19, WDR35, WDR45, WDR73, WFS1, WNT10A, WNT3, WWOX, XPR1, XYLT1, XYLT2, YAP1, ZBTB20, ZBTB42, ZDHHC15, ZDHHC9, ZFPM2, ZFYVE26, ZFYVE27, ZIC1, ZMYND10, ZMYND15, ZNF408, ZP1, ZSWIM6
Column: supp_gkw365_nar-00568-web-b-2016-File007.xls-Raw_results-Gene
Caption: SUPPLEMENTARY DATA

Paper: PMC4987917
